Paper: PMC9577111
Gene lists read by software from the paper's tables and supplementary files (Rummagene). Names were converted to human gene symbols, whatever the organism studied; row order is not kept.

Column: fonc-12-970576.nxml--Unnamed_1
Caption: Thirty ITGs were retrieved from the reviewed published literature (13) ( **Table 1**)  Thirty ITGsNameITGB1BP2ITGB2ITGB3ITGB3BPITGB4ITGB5ITGB6ITGB7ITGB8ITGBL1
Genes (10): ITGA6, ITGA2, ITGA11, ITGA1, ITGA4, ITGA5, ITGA3, ITGA7, ITGA10, ITGA2B

Column: fonc-12-970576.nxml--Unnamed_3
Caption: Thirty ITGs were retrieved from the reviewed published literature (13) ( **Table 1**)  Thirty ITGsNameITGB1BP2ITGB2ITGB3ITGB3BPITGB4ITGB5ITGB6ITGB7ITGB8ITGBL1
Genes (10): ITGAM, ITGAD, ITGA9, ITGAL, ITGA8, ITGAX, ITGB1, ITGAV, ITGB1BP1, ITGAE

Column: fonc-12-970576.nxml--Unnamed_5
Caption: Thirty ITGs were retrieved from the reviewed published literature (13) ( **Table 1**)  Thirty ITGsNameITGB1BP2ITGB2ITGB3ITGB3BPITGB4ITGB5ITGB6ITGB7ITGB8ITGBL1
Genes (10): ITGB3, ITGB5, ITGBL1, ITGB1BP2, ITGB4, ITGB8, ITGB6, ITGB7, ITGB2, ITGB3BP
